Gene lists read by software from the paper's tables and supplementary files (Rummagene). Names were converted to human gene symbols, whatever the organism studied; row order is not kept.

Genes (646): ATP1A1, LMAN1, FERMT1, DCUN1D3, MTM1, EPHB2, AGFG1, PLSCR1, SLC35F2, KATNAL2, MPZL2, FNBP1, GPRC5C, DEPDC7, PTPRG, SERPINB3, MXRA7, SH2D4A, MINK1, COL3A1, SCAMP3, LNPEP, DCBLD1, ZC3HAV1, LLGL1, NUMB, EPN2, SACK1F, RP2, GPAT3, SLC39A10, LDLRAP1, MARCKS, ITGB6, ARFGEF2, PTK7, ADAM9, SLC43A1, OCIAD1, BRAF, ZDHHC14, LAMTOR1, SIGLEC6, MACF1, EXOC3, DOCK5, ADCY9, DHRS7, SLC20A1, CUL1, ASPSCR1, RPL36AL, IQGAP1, ARFGAP3, CTNNA1, BUD31, NEB, SPRY1, LRP2, ESYT2, VPS13C, LSR, DCBLD2, PTPN3, ESAM, SLC29A2, TBC1D5, KIF26B, PARD3, PPP3CA, DLG3, GNA12, DTNA, SLC16A1, CTDSPL, CXADR, CDC42EP4, SLCO4A1, SLC39A14, ANTXR2, PTPRM, ARHGEF26, SNX6, PCDH7, MARCKSL1, RAF1, SNX11, FLVCR1, SLC2A3, PIK3CA, CCDC25, CHCHD3, VPS13A, PANX1, LYN, BCAP31, JAG1, SMPD4, IFNGR1, CNNM3, ANKRD26, CCNY, ZDHHC18, PREB, NOX1, PSD3, ZDHHC5, CHP1, DTD1, WDR20, FARP1, TMEM94, ATP2B1, ABCC2, SIGIRR, S100A11, ARHGAP32, STXBP3, ARHGEF16, ARHGAP12, SEPTIN10, ARHGAP31, EPHA7, LDAF1, RALGAPB, EPHA1, ANK2, ASPRV1, STEAP3, SPECC1, EPHB4, PTPRB, PI4KA, ITGB4, FERMT2, NPTN, GJA1, TMEM51, NAV2, MTMR10, CLDN6, OAS1, CDC42BPB, VPS45, NRAS, EXD2, RPS6KA1, PKN2, SNX3, SHOC2, PKP2, RAB11FIP1, SLC34A2, RAB11B, PAK6, TNS3, NF2, DEPDC1B, VANGL1, FRS2, ABCC1, RALA, VMA12, RAB6A, RAB37, STX7, COBL, ANXA11, CCNYL1, PEAK1, SORBS2, RICTOR, RAPGEF6, GNA13, MAP6, ANTXR1, SLCO2B1, IGFBP3, USP32, MEAK7, MTOR, TACSTD2, NDRG3, PAK2, NIBAN2, SLC7A5, SLC38A1, CLINT1, FAM91A1, FCHO2, TGM1, EHBP1, SLC30A4, CDC42BPA, TRIO, ANO6, MYO18A, SLC2A1, SCARB1, APPL2, KRAS, SEMA6A, MUC13, PPFIA1, VTI1B, PALM, DIAPH2, ARFIP1, TMEM237, SYT7, LEMD3, SYTL2, NECTIN2, STX10, TGOLN2, PCDH1, HRH1, PPID, GPRIN1, BSG, RAB1A, EPHA4, MAGI1, PLEKHF2, RASSF5, ZDHHC20, OLR1, PODXL, S100A9, PLEKHA6, STOM, PTPN1, CTNNA2, JPH1, CTNND1, YES1, CTDSP1, INA, ADD3, STIM2, TMX1, ARAF, STT3B, NAPEPLD, YWHAQ, SLC11A2, CCDC88A, VAMP4, AKAP12, OCLN, ATP11A, MPZL1, MACC1, SRC, PRR15L, CD276, SNAP29, PLEKHO2, TTPAL, AP1AR, RAB11A, PHLDB2, LGALS8, CDHR5, IGSF3, PACS1, SNX30, CAMKV, APLP2, RAB13, TAF2, PRXL2A, PLCB3, SLC4A3, NECTIN3, GOLPH3L, LGALS7, CARMIL2, CACTIN, SCRIB, PPP1R9A, COPS3, DOCK9, KRIT1, SLC1A3, DAB2IP, AUP1, CPD, RALBP1, CDK14, PLCB4, RELL1, SLC1A5, VPS28, TMEM87A, RLIM, STX4, HMOX2, LTAP1, INPP5F, SLC26A2, SLC16A3, SLC15A1, CALML3, SLC19A1, SPRED2, ITGA6, EHD4, NDUFAF2, RHPN2, PALS1, SPCS2, PRG4, MBOAT7, CALU, PTPMT1, RAB7A, TTC4, IQGAP2, CLDN3, FZD6, RAB3B, PIP5K1A, UBIAD1, ABCB1, LCK, OSBPL10, SLC20A2, UNC5B, PPFIBP1, PHACTR2, VANGL2, ATP13A3, FAT1, PDXDC1, SLCO2A1, GNAT1, SNAP23, PARP12, SPTBN2, CD46, TNIK, ARHGAP21, NF1, ARFIP2, PLLP, ITGB5, SLC4A7, VAMP7, POR, PLSCR4, ITGB1, STX5, PALM2AKAP2, PARVA, PRTG, MARK3, NRP2, TSC1, STX3, PROM1, SLC5A3, ERBIN, UBE2J1, EPB41, BAIAP2, SPRED1, NHP2, ELMOD3, PGCKA1, RAI14, WLS, MICAL3, CDC42EP2, EPHB3, CPNE8, DNAJC16, MAP4K5, CASKIN2, GCC2, TANC1, STXBP6, RAB23, SACK1B, VAMP2, ST14, SLC9A1, NECTIN1, NOTCH1, CDCP1, C2orf72, STX12, SLC19A2, PPP3CB, SLC29A1, SLC4A8, SPAG1, S100A8, ITGA5, ADD1, GPRC5A, ARL13B, EPB41L1, CPLX2, RASSF8, RASAL2, VPS53, DLG5, CD99, MXRA8, SNX17, PDZK1, GAP43, GOLPH3, ARHGAP1, CRNN, VPS51, TULP3, CCDC47, SLC75A1, SLC12A6, TFRC, GPR107, NHERF1, SLC6A6, EGFR, SLC12A4, C11orf52, EDAR, RALGAPA2, IGF2R, SIRPA, ADCY6, CDCA3, LRBA, VAMP3, USP6NL, CADM1, TRIM13, LRRC57, COL2A1, SLC12A2, SLC7A1, STX8, TRPM7, CLDN1, LRSAM1, MPP1, RIN1, TACC1, SPRY2, CFTR, CASK, GULP1, SLC12A7, BZW1, HLA-A, CBARP, FGD6, KIF16B, ROR1, SCAMP1, TTN, ABI2, EFR3B, SMAGP, SLC5A6, DSG2, PTMA, EPS8L2, LRRC7, KIAA0319L, CLTRN, STK10, PPFIBP2, CHMP6, MAPK13, NHERF2, CD44, ZRSR2, DIP2B, YKT6, MAP4K3, ADD2, WASL, CNP, ABCC5, LZTR1, CHMP3, PLPP3, RAB34, DLGAP4, ITGA2, PLXNC1, HLA-C, C2CD2, NUBPL, IL6ST, DAG1, FNDC3A, PLCB1, PATJ, GSTA5, RALB, KIRREL1, FLRT3, ARHGAP29, PLEKHA7, CCNB1, LLGL2, SPTBN1, ROCK2, EPB41L5, PKP4, PKP1, NUMBL, AP2M1, FLOT2, AGTPBP1, KALRN, DSC3, ITCH, MAP4K4, PLSCR3, RUFY2, PLEKHA1, MTMR12, DOCK6, SFT2D2, PTPN14, EBAG9, OSBPL8, CSNK1A1, GOLGA5, MPP7, TRPM4, GJC1, PLEKHA5, PPP1R37, ANXA7, APBB1, ACBD3, AKT2, SH3RF1, EPHA2, WDR44, SLC3A2, EFR3A, WASF2, SEMA4C, EPB41L2, BAMBI, SLC26A6, TXLNG, SH3BP4, SLC7A11, MARK2, KDF1, EPB41L4B, IPMK, MYOF, CTNNB1, ABCG2, ARHGDIA, SHB, BAIAP2L1, SNRNP27, MAPKAP1, SLC30A1, EFNB1, PHLDA1, GNL3L, AFDN, ESYT1, DLG1, MYO1E, TMEM97, TBC1D10A, S100A7, GOSR1, EHD3, NCCRP1, AVL9, TAOK3, F11R, PICALM, STX6, SLK, PLEKHA2, PSEN1, SLC38A2, SDCBP, PLXNB2, SLC7A2, PACSIN2, GPRC5B, HLA-G, UBXN4, PHACTR4, EEPD1, DGKD, ARF6, CDC42EP1, SNTB1, RAP2B, SYTL4, ATP2B3, GOSR2, CEACAM1, ZAP70, VAT1, OCRL, PTPRJ, ABI1, PAK4, GAB1, UACA, FNBP1L, CDKL5, PTPN13, PLEK2, MCAM, SLC6A8, PLIN2, SPRY4, EFNB2, DNAJB6, ALG13, CSNK1G3, EHD1, PHLPP1, CSRP1, ATG4C, RABL3, GOPC, TMEM109, AKAP5, STON2, TBC1D8, PTTG1IP, MME, BLMH, ROCK1, VAMP5, GORASP2, ATP10D
Column: 12964_2022_823_MOESM12_ESM.xlsx-Sheet1-Unnamed_2
Caption: Additional file 11: Table S8. Coverage comparison between the Ras signaling network reconstructed in this work and 3 experimental network sources

Genes (462): ZZEF1, RRAS2, PAK3, NPAS1, PPARD, CCDC88A, CITED1, PYCR2, MPDZ, PPP2R2D, SNX27, NCK1, GNPTAB, NBEA, NDUFV2, CLU, NCAPH2, TTYH1, FBXW5, AKR7L, LRCH1, RAF1, FGG, APOA4, MAP1S, CARTPT, OASL, YWHAB, TARS3, NAA10, FAM131B, TACR3, SRC, RAPGEF5, TIMCC, HDAC6, SSUH2, CRYBA4, VAPB, KLHDC10, JTB, SORBS3, C1QTNF1, ABL1, MTHFR, LPP, LIPF, CCNYL1, EDA, VAPA, GREM2, CD3D, ATP2B2, YWHAQ, ANK3, PRKAR1B, LITAF, HSPB8, CDS1, CENPH, RIPK1, CAPN2, HNRNPCL2, OPALIN, BPIFB1, PTGER3, SLC12A4, PIK3CB, TP53BP2, RAB28, EEF1AKMT2, IL20RA, SKAP1, CPNE2, ANKS1A, CRKL, CIB2, ANXA13, NRAS, STK4, PARD3, SPANXN4, EIF5A2, CCNJL, MAP7D2, CST4, USP47, MARCHF1, CLEC16A, ARHGAP12, KNG1, BBS7, CLINT1, TAFA3, SDF4, PCM1, MTMR4, D2HGDH, ACTA2, EIF2B5, RILP, GOLPH3, RBM33, CAPZA2, IDS, VSIG4, PPP3CB, EEF1AKMT3, JCHAIN, GNL2, HSPA8, FAAP100, KLHL29, C4A, RFXANK, ZCCHC10, HPX, USP32, NRN1, GPR156, MAP1B, CXCL16, STAMBP, FGA, ANKS1B, BAG2, KLHL34, IFT70A, ARC, CRYL1, ARMCX3, TFPT, CDK20, HORMAD2, APOA2, S100A2, KLHDC3, CORO1A, CHRM3, RRAS, DNM3, PICALM, TULP3, SOWAHB, PRMT2, SENP3, NES, SEC23A, LY86, UTP18, CA6, MTPN, EID3, ANK1, COPS9, DCAF5, GPR150, WIZ, MCC, RARRES1, AMZ1, HAVCR2, CAPZA1, MRPL42, NCK2, HIF1AN, HAX1, CDH8, PPP1CC, DNAI2, HSPA2, PROSER2, PPP1CA, UBB, NHSL3, SLC25A41, B3GNT3, LTF, NPRL2, NT5C, TRIM11, ORM1, PIP, BPNT1, MANSC1, C10orf88, YWHAG, ARMS2, RASSF1, AVPR1B, S100P, CCL25, PPP1R9A, RADX, B4GALT2, DOCK5, LURAP1, GSTM3, CDH5, CLEC11A, STK16, DUSP21, CEP72, MAP1A, FRMD6, CD7, ABLIM3, MAPK4, STK36, FKBP5, SCGB1D1, SETD2, PPP3R1, CDC37, GOLGA2, TGFBR2, ZG16B, BTRC, SNAP29, DCAF10, GRB2, C6orf141, APOA1, QPRT, RAPGEF6, AGBL4, NFKBIB, SH3YL1, BRAF, P4HA2, CACNG5, FBXW11, POGZ, PPFIBP1, ACKR5, LYPD4, CXCR4, KCNE1, FKBPL, C3, P2RY10, PSMC3, CEBPB, ITPRIP, SPARC, ARID1B, ZNF512B, THBS3, ZNHIT2, RICTOR, CDK16, PDGFRB, ARL4C, PPP2R5D, ATG7, ISLR, PTGES3, DMBT1, CP, EIF1AD, NAA11, KCNC4, PIK3R1, PRKCI, P3H1, RAP1A, BTN3A1, MAP2K2, EMILIN1, ACTL6B, TCF20, PLEKHH1, STK3, PSG11, CAPZB, ABI2, FAM124A, ABTB2, CCDC6, RPL35A, CRYBB3, ITPRIPL1, SH3KBP1, ASB3, MAPK8IP2, TUBB1, PLEKHG7, DELE1, ZNF382, ATL2, FAM174A, PCBP1, POC1A, TTR, KLHL2, UBXN6, EID1, TMOD4, HES6, HSPA1A, VPS26B, EPDR1, USP28, SF3B3, FGL1, DCTN3, ISCA1, MAGEA3, YWHAZ, LRRC36, MRFAP1L1, YPEL3, PICK1, INF2, IRS4, GGPS1, LGALS3BP, SERPINB2, AHNAK2, TF, C1orf54, RNF19B, EHMT1, ZNF639, TGM1, GPBP1L1, YWHAH, SERPINA1, FUOM, FTL, TRIM52, AGO4, ATL3, LYZ, PDCD2L, PPM1B, MARCHF7, SERPINA3, EMB, SCGB2A1, PILRA, LCN1, RBM47, C6orf58, LCN2, TUBB, YWHAE, GNAI1, MTUS2, CFAP184, CIT, CRK, BBLN, FRMD4B, DHDH, FAXC, GNAI3, ATE1, ANK2, APOD, GKAP1, OLFM2, APBA3, CAV1, FGF9, PRKACB, ZNRD2, BACE2, NOL11, KDM3A, COMMD5, EVA1B, ABLIM2, PPP1R13B, PACSIN2, SNAPC4, STAMBPL1, CHRDL1, DQX1, PIK3R2, BPIFA1, ARAF, FGB, HRAS, ZBTB2, FEM1A, NLGN3, CDC16, CEP97, FLRT1, FAM43A, TGM7, LACRT, PRR4, SOHLH1, SUN2, MAP2K1, WDR5B, NAT10, RAP1B, CAMK2A, PIK3R3, TMEM52B, CCT8L2, PM20D2, CFB, ZDHHC1, KLHL14, EHMT2, SLC31A1, DUSP16, AURKA, DDHD2, LENG8, PPP3CA, EFNB2, AHSG, ABCB9, PIGR, FPR2, NUBP2, MAGEA9, WDR59, NEUROG3, RAP2A, RPTOR, TUBB6, ABL2, KCNE3, IGLL5, CIAO2A, ZCCHC9, URI1, PLEC, CYP1A1, TANC2, RAPGEF2, P4HA1, LRP6, CLASRP, DEFA5, HERC1, CCM2, KRAS, DNAJC6, WNK1, GC, HP, TMEM74, C3orf18, TRAK2, GRN, HCST, NANS, CFAP141, FCN3, SULT1C4, SMUG1, IFT43, RAB3GAP1, PRKACG, ALB
Column: 12964_2022_823_MOESM12_ESM.xlsx-Sheet1-Unnamed_3
Caption: Additional file 11: Table S8. Coverage comparison between the Ras signaling network reconstructed in this work and 3 experimental network sources

Genes (43): PIK3C2A, RIN2, RASSF3, PIK3CD, RASSF2, GRB7, ARAP2, RASSF6, RASSF5, BRAF, PIK3C2B, APBB1IP, RAF1, MYO9B, RAPGEF5, GRB14, GRB10, RAPGEF6, RALGDS, ARHGAP20, PIK3CB, ARAP1, TIAM1, PIK3CA, RASSF4, RGL2, RGL1, PLCE1, PIK3CG, RGS12, ARAF, RASSF7, RAPGEF2, RAPGEF3, RAPGEF4, RASSF1, SNX27, RASSF8, AFDN, RIN3, RAPH1, DGKQ, RIN1
Column: 12964_2022_823_MOESM12_ESM.xlsx-Sheet2-Unnamed_1; 12964_2022_823_MOESM2_ESM.xlsx-L1_PPIs-Table_S1_All_protein-protein_interactions_PPI_of_the_Ras-network_sorted_by_layer
Caption: Additional file 11: Table S8. Coverage comparison between the Ras signaling network reconstructed in this work and 3 experimental network sources

Genes (359): RAC2, FRMD6, HSPA1A, EIF2B5, PRKG1, C3orf18, SORBS3, ISLR, NBPF19, SDF4, GPR156, DQX1, ABL1, TFPT, FAM131B, CCL25, FPR2, SERPINA3, CCDC6, RALA, YWHAG, AGO4, RARRES1, UBQLN2, DAG1, EMB, NCK1, HOXA1, LYPD4, C10orf88, PSMC3, MAGEA6, EEF1AKMT2, PPP1R9A, GKAP1, OLFM2, PPP1R13B, NBEA, POC1A, HES6, CAPZB, LRRC36, PAK3, PLEKHH1, SKAP1, ARC, MPDZ, CLINT1, DMBT1, RND1, RAC3, SCGB2A1, TTR, PRKACA, RRAS2, FTL, CST4, RET, PPP3CB, NOTCH2NLA, MAP7D2, TIMCC, KLHL14, CIT, ERBB2, MTPN, CFAP184, GOLPH3, ARL4C, ADRA2A, KDM1A, GORASP2, FAAP100, RAP1B, DNAJC6, TANC2, MAP2K2, ATE1, AURKA, QPRT, CORO1A, RAB5B, CEBPB, YWHAQ, CCT8L2, GNB2, RAP1A, GRN, THBS3, MRFAP1L1, GC, GNAI3, APOA4, STK3, CDC16, RAB5C, APPL1, COMMD5, SEC23A, SENP3, POGZ, COPS9, NAA10, MARCHF1, IL16, CYRIB, KNG1, MAGEA9, VAPB, C3, IGF1R, FAXC, PIN1, DNM3, OASL, TUBB, STK4, ARID1B, GOLGA2, UFSP1, FGB, CAMK2A, CRYBA4, LACRT, KDR, GNAI1, ACKR5, KIT, STAMBP, CRK, SNAPC4, BBS7, NANS, HSPA8, BAG6, C6orf141, HNRNPCL2, SQSTM1, VSIG4, PIK3R1, FGG, SGK1, APBA3, CEP72, PRKAA2, CP, NUBP2, BCR, CDH8, NR3C1, KDM3A, SERPINA1, HSPB8, ABL2, MAP2K1, SPANXN4, CAPN2, EIF1AD, NRAS, AGBL4, NCK2, CXCL16, PRKAA1, CD28, SRC, PTPN11, ZNF410, ZNF639, LURAP1, YWHAZ, PPP3CA, CARTPT, CD3D, PAK4, FBXW11, RAC1, EGFR, CDC37, HP, KYNU, IGLL5, ZCCHC10, TLX3, TCF20, ZNF512B, PTGES3, PICALM, GREM2, TNFRSF10A, TARS3, IFT43, CA6, YWHAH, AHSG, DHDH, RALB, GRB2, TMEM74, GPBP1L1, MAPK1, ZNRD2, BPIFB1, DUSP21, RAB5A, PICK1, PM20D2, PROSER2, EHD1, CLEC16A, AKT1, ADAMTSL4, CYSRT1, TAFA3, TGM1, PIP, SOWAHB, EXOC8, ASB3, PDGFRA, CCNJL, IFT20, CHEK1, RADX, PDCD2L, FAM124A, DUSP16, JAK2, PPP1CC, MAPK4, KCNE3, KRAS, PCM1, MCC, PPP1CA, PRR4, CHRDL1, MRAS, TUBB6, TMOD4, LRCH1, STAMBPL1, PRKCI, CITED1, RBM33, S100Z, ARHGAP12, HSPA2, EHMT1, PPP2R5D, SH3KBP1, BTRC, MAPK8, AP1M1, OARD1, NEDD4L, SF3B3, CLU, DCAF5, LYZ, ZG16B, PPP2R2D, ANKS1B, WIZ, PILRA, CDH5, ZCCHC9, ABTB2, ZBTB2, HPX, EHD4, ORM1, GNPTAB, EID1, HAX1, APOA1, PIK3R3, ANXA13, EIF5A2, CAPZA2, CDK16, RPL35A, YWHAB, C1orf54, EEF1AKMT3, CENPH, RAP2A, ABI2, CCDC136, TF, SMUG1, S100A2, BACE2, KRTAP10-8, STK16, TTYH1, PPP3R1, ALB, TGFB1, PDGFRB, JCHAIN, ACTL6B, NCAPH2, BBLN, NEDD4, LCN1, TRIM52, TP53BP2, PIGR, SERPINB2, EVA1B, PARD3, FGA, C4A, LCN2, UBXN6, PRKCD, ERBB3, PARD6B, HAVCR2, EDA, EMILIN1, BRAF, SPARC, ZRANB1, NEUROG3, LITAF, SLC25A41, CRYL1, ITCH, BAG2, SNAP29, TENT5D, UBQLN1, INSR, EHMT2, SCGB1D1, PRKCZ, VPS26B, TACR3, CIAO2A, NAA11, C6orf58, BPIFA1, APOA2, CEP97, LGALS3BP, TLE1, RBM47, DAPK3, DDX6, MRPL42, PPM1B, FYN, CDS1, TXLNA, LTF, ACTA2, TEK, FKBP5
Column: 12964_2022_823_MOESM12_ESM.xlsx-Sheet2-Unnamed_2
Caption: Additional file 11: Table S8. Coverage comparison between the Ras signaling network reconstructed in this work and 3 experimental network sources

Genes (559): EP300, NR4A3, MAP2K1, ACAP1, PRLR, DBP, GRIK2, CSNK1A1, MAPK14, NGFR, IL27RA, VEGFB, RASSF5, PPP1CC, INSR, MAP3K11, AKT1S1, SUFU, STAT6, PIK3R3, VCP, TRAF6, YWHAG, ATF2, PTPN1, INPP5D, CNKSR1, CLTC, DRD3, S1PR1, CDC7, MINK1, PLCB1, YWHAZ, OTUD7B, CDC42, PTH1R, DTX1, SOCS6, USP8, HDAC3, TRAT1, ADRA2C, PRKACA, PIK3CG, CD2, RASSF1, POC1A, C5AR1, PTPN11, CNTNAP1, EFNB2, CD3E, CSF3R, APC, SMAD3, STAT3, GRK2, CDC42BPA, EPS8, AXL, MDM2, RHOC, AKAP13, CRK, PIK3R1, FRS3, ACVRL1, MAP4K1, ITGB1, SYK, FER, PRMT1, FOXO3, EPOR, PTPRA, GRAP, NOTCH1, PPP2CA, SH2B2, TCF3, CCKAR, TRIB3, PRKAA1, CNTFR, KSR1, ETS1, PTPRC, EPS15, LRP6, ILK, EPHB2, PRKCQ, SMURF1, LRIG1, OSMR, CSF2RA, NEK6, YAP1, RGS7, RB1, SOCS7, TYK2, JAK2, TNIK, TGFA, EXOC2, CBLB, CCND1, CHUK, CHRNA7, YWHAH, DOK6, KDR, MAP2K2, PAK1, PRKN, NR3C1, SHC2, GNG4, RRAD, STAMBP, MAPK8, NCOA2, GP1BA, TEC, MPZL1, MAP3K8, NOS2, CSNK2A1, SOS1, NR3C2, RIPK1, ABI1, HUS1, MAPK1, IRS2, TBXA2R, USP6NL, XPO1, GRB10, SKAP1, NPHS1, SH2B1, PRKCI, MAPKAPK2, CSF2RB, P2RX7, FAF1, YWHAE, MAPK11, PPM1A, THRA, PPP1R15A, CAV2, NOS3, ADA, RPS6KA2, DOK1, NR4A1, PAK6, SMAD4, PDE4D, GSK3B, MATK, SLC9A1, ANXA5, STK3, RRAS, TBK1, PDGFRA, ASIC1, PTPRE, PRLHR, CD7, SMAD6, RFC4, RGS19, FGFR1, YWHAB, FLT1, RARA, NEDD4L, CBLC, NEK3, EIF2AK2, SH2B3, SMAD1, TRIP6, MAPK8IP1, ADAM17, AGAP2, PTEN, FBXW11, PKN2, KRT8, BLNK, UBE2F, IRAK1, EEF1A1, RHOA, LEPR, CXCR4, FSHR, XYLT1, OCRL, TSHR, ESRRA, ADRA2B, MAPK7, SORBS2, SIRPA, NTRK3, STK4, GLI1, MAPK12, SMAD7, TGFBR2, GRB14, GRAP2, LYN, CD28, SYNJ1, ITGB4, ARHGAP32, TLR2, GRB2, CSNK2B, SHF, MTNR1B, CASP8, APC2, PTPRF, ALK, MED1, MAP3K4, BCAR1, RASA1, STAM, NRIP1, NCK2, BTK, ERBB2, TIE1, ADAM10, RAF1, PTPRB, HNF1A, PDC, FYB1, CELSR3, PLCG1, LIMK1, EPHB1, PARD3, DNM2, GRIN1, CD4, DAPK1, IL13, CSNK1A1L, WWOX, SNIP1, PPFIA1, CBL, PSEN1, DVL2, MS4A2, CHEK2, PRKCB, JAK3, DFFA, PAK4, NCOR2, CD19, PRKCA, CCR10, ELK3, PIK3C2B, CCND3, PRKCG, PRKCE, PPP1CA, NCOA3, SSTR2, ITGB3, BCR, CRKL, GSK3A, RET, PPARD, CDK5, PLD2, TRAF3, NPR1, SMAD2, VDR, NR1H4, NCK1, PXN, FEN1, MAP4K4, MEF2C, STAT1, RAC2, ABL1, TLR3, IL1R1, RAP1B, ERBB3, GNAZ, FLT4, PRKCZ, NOTCH3, VAV1, CHEK1, GNA13, MAP3K2, PLD1, IL2RB, RAC1, GRM3, PPP4C, RPS6KA5, MAP3K1, MERTK, TSC2, PIK3R2, WASL, BAIAP2, GH1, FLT3, CLIC1, DVL1, DOK2, CCNK, MEF2D, IFT122, RPS6KA1, SMURF2, MAPK3, MAP2K4, SH2D2A, DOK4, PDPK1, MAP3K3, TP53, FOXO4, NEDD9, FGFR2, MAPK9, MAP2K5, PARD6A, PPP1R2, GNAQ, MAP2K3, NR4A2, FBXW7, SUMO1, GABRR1, IL6ST, AKT1, KIT, PIK3CA, NTRK2, PRKCD, IGF1R, GPR45, PRKD1, FRS2, PDK1, CUL1, GRB7, RALBP1, CSF1R, GRIA2, RXRA, DOK5, HRAS, MAP4K5, SNCA, ERBIN, PIK3CB, CREBBP, SIK1, HIPK2, NCKIPSD, SKAP2, GFRA1, PCNA, IRS4, EFNB1, SPRY2, CTNNB1, YTHDC1, MTNR1A, BMPR1B, TYRO3, IL2RG, TEK, LAT, PDIK1L, SPTBN1, GRIN2B, BMP2, PIM1, PTK2B, PGR, GRIA4, TNFAIP3, ARAF, MALT1, RAD51, ABL2, FYN, GAB1, ADRB2, AURKA, SH3BP2, CSNK2A2, ESR2, RANBP9, PDE6G, NR2F2, RPS6KA4, ACVR1, ERBB4, DUSP1, STAT5A, TNK2, FGFR3, PTPN6, SH3GL2, CCKBR, IL1RAP, EPHA2, GLIS2, RRAS2, MED14, NUMBL, IFNAR1, LTK, ADRA2A, PAK5, ITK, FLNA, PLCG2, FCGR2B, SH3GLB1, ITGA2B, FOXO1, MTOR, TNIP2, PDGFRB, RAD9A, IRS1, HTR2A, SGK1, WASF2, MAP3K5, EGFR, PTK2, PDE3B, STK25, LAT2, MAPK8IP2, PAK3, HGS, LCP2, SH3KBP1, PAK2, KCNH2, GRIK1, MAP3K20, GRIA1, ZAP70, NTRK1, GLI3, CELSR2, ELK1, RHOU, GP1BB, TP73, BRAF, NFKBIA, CXCR2, TGFBR1, SQSTM1, SRPK1, NR1I3, STAT5B, CNTN1, ITGB7, LCK, SRC, PTK6, RIN1, CSTF1, KRT18, CCR5, OPRD1, STAT4, PTPRZ1, UCHL5, DDR1, DYRK1A, AXIN1, PTPRJ, TGFB2, LIFR, PPP1R9B, EFNA5, EIF3I, TNFRSF11A, JAK1, RPS6KB1, MICAL1, CSK, PPP2R1A, TRIB1, ESR1, MET, PCSK6, GRIN2D, PTPN22, BRCA1, YWHAQ, CDC42SE2, ITCH, INPPL1, KHDRBS1, NEDD4, ARMC6, GIT1, MYC, HNF4A, TAB1, EPHB3, STAT2, PPARG, JUN, ARHGEF7, PPP5C, SHC1, MST1R, CDK14, GAB2, PIK3CD, MARK2, GRIP1, SHB, AR, ELK4, BMX, MAPK10, AGTR1, SHC3, GRIA3, NCOA1
Column: 12964_2022_823_MOESM12_ESM.xlsx-Sheet2-Unnamed_3; 12964_2022_823_MOESM2_ESM.xlsx-L2_PPIs-Unnamed_6
Caption: Additional file 11: Table S8. Coverage comparison between the Ras signaling network reconstructed in this work and 3 experimental network sources

Paper: PMC8896392 (part 3 of 6)
